Gene lists read by software from the paper's tables and supplementary files (Rummagene). Names were converted to human gene symbols, whatever the organism studied; row order is not kept.

Genes (94): CEBPA SIX1 H4C5 TMEM100 FHL1 FZD5 H2BC4 H2AC7 TFDP1 H3C4 TCIM DLK2 TGFBR2 CHAC1 H4C3 SORBS2 HDAC4 H4C1 PBX1 H4C4 H3C10 LLGL2 DLGAP5 TBL1X H3C7 SKP2 MFAP2 H4C9 SOX9 H2AC6 PSMD3 DLL3 ADAM10 PRAG1 H2BC12 DTX3L SEM1 H4C8 MYC CDKN1A MFAP5 JUN CNTN1 H2AX H4C12 E2F1 IL6ST H3C13 YJEFN3 ENO1 KAT2A ACTA2 H2BC14 PLN H2AC14 MOV10 H4C2 TP63 NEURL1B H2BC26 GATA5 H2BC21 TACC3 H2AC8 H3C1 MDK NEURL1 H2BC13 H2BC6 ADAM12 H2BC8 E2F3 H2BC11 GATA3 H2AC4 H2BC10 H3C8 MAGEA1 H2BC9 H2BC5 NBEA H2BC7 CFD H2AC20 FZD7 H3C6 H2BC17 FCER2 H3C11 HDAC10 WNT2 HES6 STAT1 MMP14
Column: Table4.XLS-Sheet1-Table_S4_95_Notch_pathway-related_genes_were_differentially_expressed_in_TCGA-BLCA
Caption: Click here for additional data file

Genes (411): WWC1 H2BC15 STAT3 FBXW7 CCND1 HDAC11 PLN RBX1 BMP2 H2BC8 H3C8 H2BC14 ZBTB7A H2BC1 CIRSR EPN1 WDR12 PRKCI HES6 H4C14 DTX3 IL2RA H4C9 PSMA5 ADAM17 PSMB8 PSMC3 PSMB2 NCOR1 H2BC11 TLE1 GATA3 HDAC9 FABP7 HIF1A TGFBR2 PSMB10 LLGL2 PSENEN H4C1 DTX4 KCNA5 IL6ST RUNX1 TBL1X AGO1 FOXA1 CDKN1A ADAM12 CNTN1 NIBAN2 NR0B2 EGFR RPS27A IL17A KAT2A TNRC6C DLL4 H2AC7 MIB2 H3C14 MOV10 FGF10 KRT19 H2BC13 MIB1 HNF1B PLXND1 RING1 ASCL1 PSMD8 SKP2 PSMB4 PSMA4 H2BC12 NR1H4 PRAG1 HDAC6 CFD PSMB1 DVL3 CD46 SREBF2 TNRC6B BLOC1S2 DLX1 CREBBP DNER MAML1 CBFA2T2 ENHO TRAF7 NCOR2 H3C4 TBX2 SAP30 H4C6 NOTCH2 FZD5 DVL1 ETV2 WNT5A YBX1 SEL1L CREB1 HDAC7 NOS3 PSMA2 SPEN NLE1 BCL6 POGLUT1 GRIP2 CCNC PPARD GATA2 RAB6A PSME2 MDK H4C4 RBBP8 FCER2 FZD7 TLE4 PSMB5 HES1 TACC3 PBX1 TSPAN5 H2BC6 H4C3 DLL1 HDAC8 UBA52 H3C2 GATA5 BEND6 TSPEAR H3C6 SRC SLC35H1 KDM1A AGXT E2F1 TFDP2 WNT1 CCN3 H2AJ JAG2 MAGEA1 H3-3A PSMD6 APH1B MFAP5 CTBP2 RITA1 POSTN ACTA2 TSPAN15 PSMD12 PSMC2 H2AC4 PSMD7 ATP2A3 FHL1 MAML3 PIK3R2 DTX1 ST3GAL4 GAS2 H2BC17 DLGAP5 YWHAZ TMED2 ADAM10 ZNF423 H2AB1 SORBS2 H4C15 PTCRA UBC PSME3 MARK2 PIK3R1 CDK6 PGAM2 LFNG H3C10 MAML2 DVL2 RFNG EPS15 STAT1 MAPT NEURL1 ATP2A1 ELF3 H3C12 MYC SOX9 HDAC4 NEUROD4 HES3 H4C13 CHAC1 JUN PSMD11 APH1A TP63 CDK8 KAT2B PSMB3 TGFB2 HIF1AN FOXC1 ARRDC1 NOTCH2NLB H3C3 PSMD13 ITCH PSEN1 IKZF1 HDAC10 GSX2 E2F3 GZMB ROBO1 PSMD2 ENO1 H3C7 GOT1 TNRC6A MESP2 APP POFUT1 PSMA1 HES5 TCF7L2 TIMP4 NOTCH2NLC TLE2 YTHDF2 PSMB9 HEY1 ONECUT1 DTX3L MFNG YY1 TCIM NOTCH4 RBM15 AAK1 FZD1 H2BC7 PERP PSMD14 PSMB7 CBL MMP14 NKAP NBEA MFAP2 RBPJL B4GALT1 PSMA7 PSMB6 DTX2 H3C13 PSMD10 SIX1 H2BC9 AGO4 SEM1 GALNT11 LNX1 GMDS HDAC5 TLE3 AGO3 NUMBL TM2D3 WWP2 NEURL1B SMAD3 HES7 KIT IFT172 ST3GAL3 H2BC5 HDAC1 CEBPA SKP1 AKT1 NRARP ATOH1 CUL1 SUSD5 DNM1 NOTCH2NLA FOXC2 H2BC4 DLL3 EPN2 H3C11 NOTCH1 H2BC10 GSK3B JAG1 ITGB1BP1 IL4 METTL3 MYCBP ST3GAL6 PTP4A3 HEYL PSMC4 UBB S1PR3 H2BC26 H4C5 PSMD9 NCSTN ATP2A2 SNAI2 H2AX FBXW11 PSMD3 CDKN1B RAB11A JAK2 DLX2 SIRT6 H2BC21 ANXA4 EGF H3C15 WNT2 H4C2 FLT4 CDK3 H2BC3 HEY2 H3-3B ROBO2 BMP2K ARRB2 HOXD3 TMEM100 PDCD10 PSMC1 TBL1XR1 FURIN TSPAN14 ARRB1 HDAC2 H2AZ1 PSEN2 RIPPLY2 H4C8 DLK2 SYNJ2BP LLGL1 PRKCA YAP1 TP53 HDAC3 PSMF1 H2BC12L H2AC14 H2AZ2 CDH6 PSMC6 H2AC8 DLK1 NUMB H4C11 AGO2 PSMD4 PSMA3 H3C1 ZMIZ1 SNW1 ANGPT4 H2AC6 EGFL7 MAMLD1 RBPJ RMP64 H4C12 PSMD1 CNTN6 PSME1 NFKB1 SNAI1 PSMC5 PSMD5 NOTCH3 NFKBIA TFDP1 YJEFN3 LCK MESP1 BMP7 SLC35C1 PSMA6 NOD2 H2AC20 EP300 IFT74 CFAP58 CTBP1
Column: Table1.XLS-Sheet1-Table_S1_428_Notch_pathway-related_genes
Caption: Click here for additional data file

Genes (6): ENO1 CNTN1 DTX3L SORBS2 GATA3 MAGEA1
Column: Table3.DOCX-0-Gene_Name
Caption: Click here for additional data file

Genes (11): MMP14 CNTN1 MAGEA1 GATA3 MOV10 DTX3L ENO1 ADAM12 HDAC4 MFAP5 SORBS2
Column: Table5.XLS-Sheet1-Table_S5_11_genes_with_significant_prognostic_differences
Caption: Click here for additional data file

Paper: PMC9279929
